Paper: PMC7056821
Source: Rummagene, which extracts columns of genes from supplementary tables. Genes are given as human symbols even where the study used another organism, and not in the table's order.

Column: fgene-11-00066.nxml--Comparison
Caption: Remission (Further analysis of PAML2 and PAML3 can be found in Data Sheet 1). **Table 3**  Top 10 differentially expressed genes in PAML1 for three different comparison groupsRelapse vs. DiagnosisDHRS9CES1MS4A6AMPEG1CPED1MS4A1ARHGEF10LCD1DLGALS2Relapse vs. RemissionPRAMECLEC2APCDH7GXYLT2SKIDA1TFPI2NDNMRC1L1ANKRD18BDiagnosis vs. RemissionTTLL6GPR32SOX1MDGA1MUC19SLC52A3C11orf87COL4A5GALNT18
Genes (27): ANKRD18B ARHGEF10L C11orf87 CD1D CES1 CLEC2A COL4A5 CPED1 DHRS9 GALNT18 GPR32 GXYLT2 LGALS2 MDGA1 MPEG1 MRC1 MS4A1 MS4A6A MUC19 NDN PCDH7 PRAME SKIDA1 SLC52A3 SOX1 TFPI2 TTLL6

Column: DataSheet_1.docx-0-Gene
Caption: (3) Relapse vs, Remission (Further analysis of PAML2 and PAML3 can be found in **Data Sheet 1**)  Click here for additional data file
Genes (27): ADGRB1 ADGRL3 APP ARC ATP9A BCL2L14 BEND4 CD19 CFI DLK1 DNAH8 ENPP3 GPR32 MAPK11 MCAM MSLN NEGR1 NTRK1 PCDHGB2 PLEKHG4B PNMA5 POU4F1 PRAME TCN1 THSD7A VCAM1 VLDLR

Column: DataSheet_1.docx-1-Gene
Caption: (3) Relapse vs, Remission (Further analysis of PAML2 and PAML3 can be found in **Data Sheet 1**)  Click here for additional data file
Genes (27): CCDC8 CCNA1 COL4A5 DLK1 DSC2 FGFR2 FIBCD1 GLI2 GTSF1 HPGDS HR LOXL1 MAB21L4 MAMDC2 MAPK15 MFAP2 MFAP4 NR5A2 RPS17 SCN2A SLITRK6 ST18 STOX2 TCN1 TPPP3 WT1 ZDHHC11
